Paper: PMC12445658
Gene lists read by software from the paper's tables and supplementary files (Rummagene). Names were converted to human gene symbols, whatever the organism studied; row order is not kept.

Column: szaf036_supplementary_data.pdf-2-Genes
Genes (17): LMO3, C5orf52, IL2, SGPP2, ADIRF, PTGIR, IL22, IFNG, IL31, XIRP1, CCL1, CSF2, RRAD, CRTAM, IL13, CCL13, IL3

Column: szaf036_supplementary_data.pdf-3-ELF3
Genes (27): IL4, AREG, PPARG, RRH, TRIB1, EPOP, XCL2, G0S2, TAMALIN, SPHK1, EPHX3, IL10, FLT1, NR4A3, EGR4, DRGX, SOX7, CGA, XCL1, NIPAL4, CXCL8, RORC, ELOVL7, SOWAHA, BCL2A1, TNFRSF9, SOCS3

Column: szaf036_supplementary_data.pdf-4-TMEM88
Genes (22): PTGS2, ANO8, MYC, EMX1, IL12B, MFSD2A, SNAI1, KDM6B, IL23A, SPIB, ZBED2, IRF8, MAMLD1, LIF, TNFSF9, CD200, CCL3, INHBA, UFSP1, PRDM6, CD83, BMP2

Column: szaf036_supplementary_data.pdf-5-PIM3
Genes (21): FITM1, GADD45G, ARL5B, DYRK3, C11orf96, SERPINB9, RASL11B, BIRC3, DUSP2, CXCL2, POU2AF1, LRRC8B, TRAF1, CD274, TIAM2, IFNGR2, REL, ZBTB32, SYNE4, PAK3, IL1A

Column: szaf036_supplementary_data.pdf-6-PKIA-AS1
Genes (18): ARID5B, RGS16, RAI2, IL21R, TLCD3A, TLCD1, NPIPA5, NFKB1, SOWAHC, GADD45B, B3GNT5, ZEB2, ATOH8, DUSP5, MYEOV, BCL2L11, GREM1, NR4A1
